Paper: PMC7479515 (part 1 of 2)
Gene lists read by software from the paper's tables and supplementary files (Rummagene). Names were converted to human gene symbols, whatever the organism studied; row order is not kept.

Column: mmc4.xlsx-PF-Glial-Progenitor-like-Unnamed_6
Caption: and merged them into nine metaprograms (Figures 2A, S1A, and S1B; Tables S2 and **S3**)  Table S3. PF-EPN and ST-EPN Signatures, Related to Figures 2 and 4
Genes (37): ADAMTS16, AEBP1, AQP1, BCAN, CDH4, CKB, CRABP1, CSMD1, EGFR, EPHA6, FABP5, FXYD6, GOLGA7B, GRIK1, GRIK2, ID1, IGF2, IL11RA, LUZP2, MOB3B, MOXD1, NCAN, NFASC, NNAT, PCP4, PDGFA, PDZRN4, PGAM2, PRND, PYGM, SEZ6L, SGCD, SPHK1, SPOCK1, SPON1, TAGLN3, THBS4

Column: mmc4.xlsx-PF-Astroependymal-like-Unnamed_6
Caption: and merged them into nine metaprograms (Figures 2A, S1A, and S1B; Tables S2 and **S3**)  Table S3. PF-EPN and ST-EPN Signatures, Related to Figures 2 and 4
Genes (32): AHCYL1, AKAP19, ANGPT1, APLNR, AQP1, AQP4, ASAH1, BCKDHB, CALB1, CLU, CNTN1, CPE, CST3, CTSH, EEA1, FBLN2, GALNT15, GPRC5B, GSTM3, IGSF1, INS-IGF2, ITGA7, PIK3C3, PLSCR4, PRODH, S100A16, S100B, SCD, SLC16A4, SLC6A13, SPARCL1, TSPAN7

Column: mmc4.xlsx-PF-Ependymal-like-Unnamed_6
Caption: and merged them into nine metaprograms (Figures 2A, S1A, and S1B; Tables S2 and **S3**)  Table S3. PF-EPN and ST-EPN Signatures, Related to Figures 2 and 4
Genes (243): ACYP1, ADGB, AGBL2, AK1, AK7, AK8, ANKMY1, ANKRD66, ANXA1, ANXA2, ARHGAP18, ARMC3, B9D1, BBOF1, BBOX1, BCO2, C1orf87, C20orf96, C21orf58, C7orf57, C9orf72, CABCOCO1, CAPS, CAPSL, CCDC13, CCDC146, CCDC157, CCDC170, CCDC180, CCDC39, CCDC78, CCDC81, CCDC89, CD36, CDHR3, CDS1, CEP126, CEP19, CERKL, CETN2, CFAP100, CFAP119, CFAP126, CFAP144, CFAP157, CFAP161, CFAP206, CFAP221, CFAP251, CFAP263, CFAP276, CFAP299, CFAP300, CFAP43, CFAP44, CFAP45, CFAP46, CFAP52, CFAP53, CFAP57, CFAP61, CFAP65, CFAP69, CFAP70, CFAP73, CFAP77, CFAP90, CFAP96, CIBAR2, CIMAP1B, CIMAP3, CIMIP2B, CIMIP6, CLXN, COLQ, CXCL12, CYB5R1, DAW1, DCDC1, DCDC2, DNAAF1, DNAAF3, DNAH10, DNAH11, DNAH12, DNAH2, DNAH3, DNAH6, DNAH9, DNAI1, DNAI2, DNAI3, DNAI7, DNAJB13, DNAJC25, DRC1, DRC10, DRC11, DRC12, DRC2, DRC3, DRC4, DRC7, DRC9, DTHD1, DYDC2, DYNLRB2, DZIP1L, DZIP3, ECM2, ECRG4, EFCAB10, EFCAB12, EFCAB6, EFEMP1, EFHC1, EFHC2, ENO4, ENTPD2, FAIM2, FAM107A, FAM174A, FAM216B, FAM47E, FAM81B, FANK1, FBLN1, FBXO15, FBXO36, FHAD1, FLACC1, FRMPD2, FRZB, GABRG1, GLB1L, GON7, GRAMD2A, HAGHL, HOATZ, HYDIN, IFT46, IFTAP, IGFBP7, IK, IL16, IL5RA, KIF19, KIF9, LMNTD1, LRGUK, LRP2BP, LRRC23, LRRC34, LRRC46, LRRC71, MAOB, MAP3K19, MATN2, MDH1B, MNS1, MORN2, MORN3, MORN5, MUSK, MYCBP, NEIL1, NEK11, NELL2, NME5, NWD1, ODAD2, ODAD4, OSCP1, PACRG, PIERCE1, PIH1D2, PLEKHB1, PLTP, PPP1R42, PPP4R3A, PRDX5, PRR29, PSENEN, RABL2A, RABL2B, RBP1, RIBC1, RIBC2, RNLS, ROPN1L, RSPH1, RSPH10B, RSPH10B2, RSPH4A, SAXO4, SCIN, SCPEP1, SLC38A3, SLC47A2, SPA17, SPAG17, SPAG6, SPAG8, SPATA17, SPATA18, SPEF1, SPEF2, SPMIP6, SSBP4, STOML3, SULF2, SYNE1, TACC2, TEKT1, TEKT2, TEKT4, TEX26, TMEM231, TMEM232, TOGARAM2, TP73, TSGA10, TSNAXIP1, TTC29, TTLL9, TUBA4B, UBE3D, UBXN10, UBXN11, UCHL1, ULK4, VWA3A, VWA3B, VWA5B1, WDR19, WDR38, WDR49, WDR54, WDR93, ZBBX, ZC2HC1C, ZDHHC11, ZMYND10

Column: mmc4.xlsx-PF-G2M-Phase-Unnamed_6
Caption: and merged them into nine metaprograms (Figures 2A, S1A, and S1B; Tables S2 and **S3**)  Table S3. PF-EPN and ST-EPN Signatures, Related to Figures 2 and 4
Genes (150): ANLN, ANP32E, APOLD1, ARHGAP11A, ARHGEF39, ARL6IP1, ASPM, AURKA, AURKB, BIRC5, BUB1, BUB1B, BUB3, CALM3, CCDC18, CCNA1, CCNA2, CCNB1, CCNB2, CCNF, CDC20, CDC25B, CDC25C, CDCA2, CDCA3, CDCA4, CDCA8, CDK1, CDKN3, CENPE, CENPF, CENPN, CENPU, CEP70, CIP2A, CKAP2, CKAP2L, CKAP5, CKS1B, CKS2, DBF4, DDX39A, DEPDC1, DEPDC1B, DLGAP5, DTYMK, ECT2, EMC9, EZH2, FANCI, FOXM1, G2E3, GPSM2, GTSE1, H2AX, H2AZ1, H2AZ2, HJURP, HMGB1, HMGB2, HMGB3, HMGN2, HMMR, HP1BP3, HSD17B11, IDH1, IGSF9, IQGAP3, JPT1, KIF11, KIF14, KIF15, KIF18A, KIF18B, KIF20A, KIF20B, KIF22, KIF23, KIF2C, KIF4A, KIFC1, KNL1, KNSTRN, KPNA2, LBR, LGALS1, LMNB1, LMNB2, LMO7, LSM5, MAD2L1, MIS18BP1, MKI67, MXD3, MZT1, NCAPD2, NCAPG, NCAPH, NDC1, NDC80, NDE1, NEK2, NMU, NUF2, NUSAP1, OIP5, ORC6, PBK, PCLAF, PHF19, PIMREG, PLK1, PPP2R5C, PRC1, PRR11, PSRC1, PTTG1, RACGAP1, RAD21, RANGAP1, REEP4, RHNO1, RNF26, RRM2, RUMY4, SACK1D, SAPCD2, SGO1, SGO2, SMC2, SMC4, SOX11, SPAG5, SPDL1, STMN1, TACC3, TMPO, TOP2A, TPX2, TROAP, TTK, TUBA1B, TUBA1C, TUBB, TUBB6, TYMS, UBE2C, UBE2S, UBE2T, ZWINT

Column: mmc4.xlsx-PF-Immune-Reactive-Unnamed_6
Caption: and merged them into nine metaprograms (Figures 2A, S1A, and S1B; Tables S2 and **S3**)  Table S3. PF-EPN and ST-EPN Signatures, Related to Figures 2 and 4
Genes (35): ACKR3, ACTN1, AHNAK2, B2M, C1R, C4A, C4B, C4B_2, CA3, CDKN1A, CFI, COL6A3, CP, CYB5A, DHRS3, FBLN5, GATM, GFAP, GFRA2, HEY1, HLA-A, HLA-B, HLA-C, IFI27, IFI6, IFITM2, IFITM3, ISG15, SERPINA3, SPON1, STAT1, SYNM, TFCP2L1, TNFRSF11B, ZBTB16

Column: mmc4.xlsx-PF-Metabolic-Unnamed_6
Caption: and merged them into nine metaprograms (Figures 2A, S1A, and S1B; Tables S2 and **S3**)  Table S3. PF-EPN and ST-EPN Signatures, Related to Figures 2 and 4
Genes (46): ADIPOR1, AHNAK2, AK4, ALDOA, BNIP3, BNIP3L, DDIT3, EGLN1, EGLN3, ENO1, ENO2, FAM162A, FTL, GAPDH, GPI, H2AC18, H2AC19, HAX1, HILPDA, HK2, IFITM3, IGFBP5, ITPKB, LDHA, LTAP1, MIF, NAMPT, NEU1, P4HA1, PCP4, PDK1, PFKP, PGAM1, PGK1, PIM1, PLOD2, S100A10, SLC2A1, SLC39A14, SQSTM1, TFRC, TPI1, TPM1, UNC5B, XPOT, ZNF395

Column: mmc4.xlsx-PF-Neuronal-Precursor-like-Unnamed_6
Caption: and merged them into nine metaprograms (Figures 2A, S1A, and S1B; Tables S2 and **S3**)  Table S3. PF-EPN and ST-EPN Signatures, Related to Figures 2 and 4
Genes (169): ABCC5, ACVR2A, ACVR2B, AKAP6, ARGLU1, ARMCX3, ASAP2, ATAT1, ATP1A3, AUTS2, BASP1, BAZ2B, BCL7A, BEX1, BRD3, BZW2, CCDC88A, CCNC, CCNI, CCNJ, CD200, CD24, CELF3, CELSR3, CEP170, CHD7, CHN1, CNOT9, CORO1C, COTL1, CRABP1, CRMP1, CXADR, DACH1, DCC, DCX, DNMT3A, DPYSL4, DPYSL5, DTD1, DYNC1I2, EFNA2, ELAVL2, ELAVL3, ELAVL4, ENC1, EPB41, EVL, FAM117B, FAM241B, FNBP1L, FOXO3B, FSCN1, GAP43, GNG2, GNG3, GPC2, GREB1, GSE1, HDAC2, HMGA1, HMGB3, HNRNPH1, HOXB3, IDH1, IFRD1, IGFBPL1, INA, IP6K2, JPT1, KIAA0408, KIDINS220, KIF21A, KIF3C, KIF5A, KIF5C, KLC1, KLF7, KLHL23, KLHL7, L1CAM, LAMP5, LCOR, LNPK, MACROH2A2, MAP1B, MAP2, MAP4K4, MAPK6, MAPRE2, MARCKS, MARCKSL1, MATCAP1, MEIS1, MEIS3, MEST, MEX3A, MICAL1, MLLT11, MMADHC, MTF2, MXD1, NEDD4L, NIPSNAP1, NOL4L, NOVA1, NRCAM, NREP, NRXN1, NSG1, OCIAD2, PAFAH1B3, PCBP4, PEG10, PEG3, PGM2L1, PHF14, PIK3R3, PKIA, PLEKHA6, PTBP2, PTPRD, PTPRS, PUM2, PXDN, RBFOX2, RGMB, RND3, RNF44, ROBO1, RTN1, RUFY3, SCG3, SCN3A, SET, SKIL, SLC4A7, SLIT1, SOX11, SOX4, STAM, STMN1, STMN2, STMN4, STXBP1, SYT1, TAGLN3, TCEAL7, THSD7A, TIA1, TMSB10, TMSB15A, TMSB4X, TRA2A, TRIB2, TSPAN13, TUBA1A, TUBB, TUBB2A, TUBB2B, TUBB3, TULP4, WASF1, WTAP, YWHAG, YWHAH, YWHAQ, ZC2HC1A, ZNF286A

Column: mmc4.xlsx-PF-S-Phase-Unnamed_6
Caption: and merged them into nine metaprograms (Figures 2A, S1A, and S1B; Tables S2 and **S3**)  Table S3. PF-EPN and ST-EPN Signatures, Related to Figures 2 and 4
Genes (147): ARL6IP6, ASF1B, ATAD2, ATAD5, BARD1, BIRC5, BLM, BRCA1, BRCA2, CDC45, CDC6, CDC7, CDCA4, CDCA5, CDCA7, CDK1, CDK2, CENPH, CENPK, CENPM, CENPN, CENPU, CHAF1A, CHEK1, CHTF18, CIP2A, CKS1B, CLSPN, DCTPP1, DDX11, DEK, DHFR, DIAPH3, DNAJC9, DNMT1, DSN1, DTL, DUT, ESCO2, EXO1, EZH2, FAM111B, FANCA, FANCD2, FANCG, FANCI, FEN1, FOXM1, GGCT, GINS1, GINS2, GINS4, GMNN, GMPS, H2AZ1, H4C3, HAUS1, HELLS, HJURP, HMGA1, HMGB2, KIF11, KIF22, KNTC1, LIG1, LMNB1, MACROH2A1, MAD2L1, MASTL, MCM10, MCM2, MCM3, MCM4, MCM5, MCM6, MCM7, MELK, MGME1, MIS18A, MIS18BP1, MKI67, MSH2, MSH6, MTHFD1, NASP, NCAPG, NCAPG2, NCAPH2, NEMP1, NRM, NUF2, NUSAP1, ORC6, PBK, PCLAF, PCNA, PKMYT1, POLA2, POLD1, POLD3, POLQ, PRC1, PRPS2, PSMC3IP, RACGAP1, RAD51AP1, RAD51C, RAD54L, RANBP1, RBBP8, RFC2, RFC3, RFC4, RFC5, RNASEH2A, RRM1, RRM2, SAE1, SGO1, SKP2, SLC20A1, SLC43A3, SMC2, SNRPB, TCF19, TIMELESS, TK1, TMEM97, TMPO, TONSL, TOP2A, TPX2, TRIP13, TUBA1B, TUBB, TUBG1, TYMS, UBE2T, UBR7, UHRF1, UNG, VRK1, WDHD1, WDR76, XRCC2, ZNF519, ZWINT

Column: mmc4.xlsx-PF-NSC-like-Unnamed_6
Caption: and merged them into nine metaprograms (Figures 2A, S1A, and S1B; Tables S2 and **S3**)  Table S3. PF-EPN and ST-EPN Signatures, Related to Figures 2 and 4
Genes (49): ADGRD1, ARRDC3, ATF3, BOC, BTG2, CCN1, CCN2, CCNL1, CLEC19A, COL9A2, CSRNP1, DBN1, DDIT3, EGR1, EGR2, ELN, FOS, FOSB, GADD45B, ID2, IER2, IRF1, JUN, JUNB, KLF10, KLF6, LAMP5, LGR5, LRRTM4, MAFF, MCL1, MECOM, MFAP2, MTSS1, NEDD9, NFKBIZ, NR4A3, PAX3, PDLIM7, PPP1R15A, PPP1R1B, RHOB, SEMA3B, SERTAD1, SOCS3, TPM4, ZFP36, ZIC1, ZNRF3

Column: mmc4.xlsx-ST-Ependymal-like-Unnamed_6
Caption: and merged them into nine metaprograms (Figures 2A, S1A, and S1B; Tables S2 and **S3**)  Table S3. PF-EPN and ST-EPN Signatures, Related to Figures 2 and 4
Genes (256): ACYP1, AGBL2, AGT, AHCYL2, AK1, AKAP14, ALDH1A1, ALDH1L1, ANKMY1, ANKRD66, ANKUB1, ANXA1, ARHGAP4, ARK2N, ARL4A, ARL4C, ARMC3, ATP1B1, BAIAP3, BBOF1, BCO2, BEST4, BHLHE40, C14orf180, C1orf198, C21orf58, C5AR1, C8orf34, CABCOCO1, CALM1, CALML4, CAPS, CAPSL, CASP8, CCDC146, CCDC180, CCDC190, CCDC30, CCDC39, CCDC78, CCND2, CD99, CDHR3, CDS1, CEP126, CETN2, CFAP100, CFAP107, CFAP126, CFAP144, CFAP157, CFAP161, CFAP206, CFAP221, CFAP251, CFAP263, CFAP276, CFAP299, CFAP43, CFAP47, CFAP52, CFAP53, CFAP57, CFAP65, CFAP69, CFAP70, CFAP73, CFAP77, CIBAR2, CIMAP3, CIMIP2B, CIMIP6, CLEC19A, CLXN, COPS9, CPVL, CSRP2, CYB5R1, DAW1, DCDC2, DGCR6, DMKN, DNAAF1, DNAAF10, DNAAF11, DNAAF19, DNAAF3, DNAH10, DNAH11, DNAH12, DNAH2, DNAH3, DNAH5, DNAH6, DNAH9, DNAI1, DNAI2, DNAI3, DNAI4, DNAI7, DNAJB13, DNALI1, DPCD, DRC10, DRC11, DRC12, DRC2, DRC3, DRC7, DRC9, DTNA, DYDC2, DYNC2LI1, DYNLRB2, DYNLT4, DYNLT5, DZIP3, ECM2, EFCAB10, EFCAB12, ENKUR, ENO4, ENPP5, EPHX2, FAM216B, FAM81B, FANK1, FBXO36, FHAD1, FLACC1, FOLR1, FRMPD2, GABBR2, GABRG1, GDPD2, GFRA2, GLB1L, GLB1L2, GMPR, GON7, GRAMD2A, GRIN2A, H2BC21, HEPN1, HINT2, HOATZ, HSPB8, IFT27, IFT46, IFT54, IFT70A, IL13RA2, ITGB4, KCNE1, LGI1, LGR6, LRP2BP, LRRC23, LRRC34, LRRC46, LRRIQ1, LYPD1, MAOB, MAPK15, MDH1B, MEIS1, METRN, MGLL, MGMT, MORN2, MORN5, MT1F, MUSK, NEK11, NELL2, NME5, NME9, NNAT, NPHP1, NPR2, NQO1, NWD1, ODAD1, ODAD2, ODAD4, PASK, PFKFB2, PIERCE1, PLEKHA5, PLPP1, PPARGC1A, PPIC, PPP1R1B, PPP1R42, PRICKLE2, PRODH, PRR29, PSENEN, PTPN3, PTPRC, RAB4A, RABL2A, RBP1, RCAN2, RIBC1, RIBC2, ROPN1L, RSPH1, RSPH10B, RSPH10B2, S100A10, S100A11, SAXO4, SLC12A4, SLC20A2, SLC39A12, SLC47A2, SMIM5, SMYD2, SPA17, SPAG17, SPAG6, SPAG8, SPATA17, SPATA18, SPEF1, SPEF2, SPMIP6, STOML3, SULT1A1, SVEP1, SYNPO2, TCTN1, TEKT1, TEKT4, TEX26, THBS4, TMEM231, TMEM232, TMT1A, TNFRSF11B, TOGARAM2, TPPP3, TSGA10, TSNAXIP1, TTC29, TTLL9, TUBA4B, UACA, VSNL1, VWA3A, VWA3B, WDR38, WDR49, ZBBX, ZMYND10

Column: mmc4.xlsx-ST-S-Phase-Unnamed_6
Caption: and merged them into nine metaprograms (Figures 2A, S1A, and S1B; Tables S2 and **S3**)  Table S3. PF-EPN and ST-EPN Signatures, Related to Figures 2 and 4
Genes (201): ACAT2, ANP32B, ARL6IP6, ASCL1, ASF1B, ATAD2, ATAD5, B4GALNT1, BIRC5, BLM, BRCA1, BRCA2, CARHSP1, CBX2, CCHCR1, CCNE2, CDC45, CDC6, CDC7, CDCA4, CDCA5, CDCA7, CDK1, CDK2, CENPF, CENPH, CENPK, CENPM, CENPN, CENPO, CENPU, CENPV, CHAF1A, CHAF1B, CHD5, CHEK1, CHTF18, CKS1B, CLSPN, COMMD4, DCLRE1A, DDX11, DEK, DHFR, DIAPH3, DNA2, DNAJC9, DNMT1, DSEL, DSN1, DTL, DUT, EXO1, EXOSC9, EZH2, FAM111B, FANCA, FANCD2, FANCG, FANCI, FBXO5, FDPS, FEN1, FOXM1, GEN1, GGCT, GINS1, GINS2, GMNN, GNG4, H1-4, H2AZ1, H4C3, HAUS1, HAUS6, HELLS, HES6, HIRIP3, HJURP, HMGB2, IDI1, IGSF9, ITGB3BP, KIF11, KIF15, KIF18B, KIF22, KIFC1, KLHL23, KNTC1, LIG1, LMNB1, LMNB2, LPL, LRRCC1, LSM4, MACROH2A1, MAD2L1, MASTL, MCM10, MCM2, MCM3, MCM4, MCM5, MCM6, MCM7, MELK, MIS18BP1, MKI67, MLLT11, MMS22L, MND1, MSH2, MSH5, MTHFD1, MXD3, NASP, NCAPG, NCAPG2, NCAPH, NCAPH2, NUF2, NUSAP1, ORC6, PAFAH1B3, PARP1, PARP2, PBK, PCLAF, PCNA, PDGFRA, PHF19, PMF1, PMP2, POLA1, POLA2, POLD1, POLD3, POLQ, PRIM1, PROX1, PSMC3IP, PTN, PXMP2, RACGAP1, RAD1, RAD18, RAD51, RAD51AP1, RAD51C, RANBP1, RBBP8, RBL1, RECQL4, RFC2, RFC3, RFC4, RFC5, RFWD3, RMI1, RNASEH2A, RRM1, RRM2, RUSC1, SEZ6L, SHCBP1, SLBP, SLC20A1, SLC37A4, SMC2, SMC4, STMN1, SUV39H2, TACC3, TCF19, TEX30, TIMELESS, TK1, TMEM97, TMPO, TMSB15A, TONSL, TOP2A, TOR3A, TPX2, TUBA1B, TUBB, TUBB3, TUBG1, TYMS, UBE2C, UBE2T, UHRF1, UNG, VRK1, WDR76, YEATS4, ZNF367, ZNF85, ZWILCH, ZWINT

Column: mmc4.xlsx-ST-G2M-Phase-Unnamed_6
Caption: and merged them into nine metaprograms (Figures 2A, S1A, and S1B; Tables S2 and **S3**)  Table S3. PF-EPN and ST-EPN Signatures, Related to Figures 2 and 4
Genes (185): ANLN, ANP32E, APOLD1, ARHGAP11A, ARL6IP1, ASPM, AURKA, AURKB, BIRC5, BUB1, BUB1B, BUB3, CCDC18, CCDC77, CCNA1, CCNA2, CCNB1, CCNB2, CCNF, CDC20, CDC25B, CDC25C, CDC7, CDCA2, CDCA3, CDCA4, CDCA5, CDCA8, CDK1, CDKN3, CENPE, CENPF, CENPK, CENPL, CENPM, CENPN, CENPU, CENPW, CEP70, CIP2A, CIT, CKAP2, CKAP2L, CKAP5, CKS1B, CKS2, CLDN10, DBF4, DDX39A, DEPDC1, DEPDC1B, DIAPH3, DLGAP5, DTYMK, ECT2, ESCO2, ESPL1, ESX1, EZH2, FAM111A, FANCI, FBXO5, FOXM1, G2E3, GABPB1, GAS2L3, GBA1, GINS1, GPSM2, GTSE1, H1-4, H2AX, H2AZ1, H2AZ2, H4C3, HJURP, HMGB1, HMGB2, HMGB3, HMGN2, HMMR, HP1BP3, HSD17B11, IGSF9, ILF2, IQGAP3, JPT1, KIAA0586, KIF11, KIF14, KIF15, KIF18A, KIF18B, KIF20A, KIF20B, KIF22, KIF23, KIF2C, KIF4A, KIFC1, KNL1, KNSTRN, KPNA2, LBR, LGALS1, LMNB1, LMNB2, LMO7, LSM5, MAD2L1, MELK, MIS18BP1, MKI67, MXD3, MZT1, NCAPD2, NCAPG, NCAPG2, NCAPH, NDC1, NDC80, NDE1, NEIL3, NEK2, NEMP1, NMU, NUF2, NUSAP1, OIP5, PBK, PCP4L1, PHF19, PIMREG, PLK1, POC1A, PPP2R5C, PRC1, PRR11, PSRC1, PTTG1, RACGAP1, RAD21, RAD51AP1, RANGAP1, RASSF1, REEP4, RHNO1, RRM2, RTKN2, RUMY1, RUMY2, RUMY4, SACK1D, SAPCD2, SCLT1, SEPHS1, SGO1, SGO2, SHCBP1, SKA1, SKA3, SLC4A8, SMC2, SMC4, SMTN, SPAG5, SPDL1, STMN1, SUN2, TACC3, TMPO, TOP2A, TPX2, TROAP, TTK, TUBA1B, TUBA1C, TUBB6, TYMS, UBE2C, UBE2T, VRK1, WDR62, ZWILCH, ZWINT

Column: mmc4.xlsx-ST-Metabolic-Unnamed_6
Caption: and merged them into nine metaprograms (Figures 2A, S1A, and S1B; Tables S2 and **S3**)  Table S3. PF-EPN and ST-EPN Signatures, Related to Figures 2 and 4
Genes (74): AARS1, AK4, AKAP12, ALDOA, ALKBH5, ARHGEF2, ARRDC3, BNIP3, CA9, CAMK2N1, CD44, CDKN1A, CEBPG, DDIT3, DDIT4, DDX39A, DNAJB9, EGLN3, EIF1, ENO1, ENO2, FAM162A, FTL, GADD45A, GOLT1B, GPI, GTPBP2, HERPUD1, HILPDA, HK2, HSPA13, HSPA5, HSPA9, IARS1, IGFBP5, INSIG2, LDHA, LONP1, MAFG, MKNK2, MTHFD2, NAMPT, NUP58, P4HA1, PDK1, PFKFB3, PFKFB4, PFKP, PGF, PGK1, PLOD2, RIOK3, SCD, SEC61G, SESN2, SHMT2, SLC2A1, SLC2A3, SLC38A1, SLC39A14, SLC3A2, SLC6A6, SQSTM1, TARS1, TFRC, TMEM38B, TRIB3, TSPYL2, UNC5B, WDR45B, WSB1, XPOT, YARS1, ZNF395

Column: mmc4.xlsx-ST-Interferon-Response-Unnamed_6
Caption: and merged them into nine metaprograms (Figures 2A, S1A, and S1B; Tables S2 and **S3**)  Table S3. PF-EPN and ST-EPN Signatures, Related to Figures 2 and 4
Genes (58): ADAR, ANGPTL6, ATP6V1C2, C9orf72, CA2, CCDC170, CD82, CFAP45, CIMAP1B, CLDN5, CSRP1, DDX60, DUSP18, EIF2AK2, ELL3, FAIM2, FAM216B, FBLN2, FBP2, FRMPD2, FRZB, GABRG1, GALC, HDAC4, HERC6, HLA-E, IFI27, IFI30, IFI44, IFI44L, IFI6, IFIT1, IFIT3, IRF9, ISG15, MAP3K19, MGST1, MICALL2, MLC1, MT1X, MT3, MX1, MYO7A, P2RX5, PGF, PHF11, PPP4R3A, PSD2, RSAD2, SP110, SPMIP6, STAT1, TP73, TPPP3, TRIL, TSPAN7, TXNIP, XAF1

Column: mmc4.xlsx-ST-Neuronal-Precursor-like-Unnamed_6
Caption: and merged them into nine metaprograms (Figures 2A, S1A, and S1B; Tables S2 and **S3**)  Table S3. PF-EPN and ST-EPN Signatures, Related to Figures 2 and 4
Genes (130): ADGRA1, ADGRG1, AFAP1, AGO1, AMOTL2, ANK3, APBA2, B4GALNT1, BAZ2B, BCL11A, CASZ1, CBFA2T2, CCND2, CELF2, CELF3, CELSR3, CEP170, CHD5, CHD7, CHML, CNTN2, COPA, CRB1, CRMP1, DACH1, DBN1, DCHS1, DCX, DISP3, DLGAP1, DLGAP4, DPYSL4, DPYSL5, DSEL, EFNA5, ELAVL4, ENC1, EPB41, FNBP1L, FRMD4A, GDAP1, GLYCTK, GNG2, GNG3, GPR161, GSE1, HDAC2, HES6, IGFBPL1, INKA2, IVNS1ABP, JPT1, KALRN, KCNH7, KDM5B, KIAA0408, KIF21A, KIF21B, KIF26B, KIF3C, KIF5A, KLC1, KLF7, KLHDC8A, LMF1, LRP8, MAML3, MAP1B, MAP2, MAPT, MARCKS, MEX3A, MKRN3, MLLT11, NCAM1, NFASC, NFIX, NHLH1, NIN, NOVA1, NREP, NRXN1, PCDHB2, PCSK2, PHF14, PHLDA1, PKIA, PLXNA3, PROX1, PTBP2, PTBP3, PTN, PTPRD, PTPRS, RAB3IP, RBFOX2, RGMB, RND3, ROBO1, ROBO2, SCG3, SEMA6D, SEZ6L, SINHCAF, SLC38A1, SLC39A10, SOX11, SOX4, SOX5, ST18, ST8SIA2, STMN1, STMN4, SYNE2, SYT7, TAGLN3, TCF4, TMSB15A, TOX, TOX3, TRIM36, TUBA1A, TUBB2B, TUBB3, UBE2E3, VASH1, ZC2HC1A, ZDHHC22, ZNF608, ZNF692

Column: mmc4.xlsx-ST-Radial-Glia-like-Unnamed_6
Caption: and merged them into nine metaprograms (Figures 2A, S1A, and S1B; Tables S2 and **S3**)  Table S3. PF-EPN and ST-EPN Signatures, Related to Figures 2 and 4
Genes (74): ADAMTSL2, AGT, ALDOC, ASCL1, ASTN1, BCAN, BOP1, C3orf70, CACNB1, CDKAL1, CHD5, CLDN5, CRB1, CSGALNACT1, DIO2, ELL3, FABP5, FAM171B, FBP2, FGFR3, FLRT2, HDAC4, HEPACAM, HES6, HMGCS1, IGF2, KCNJ10, KIF21B, KIF26B, LMF1, LNPEP, MAP2K3, MAPK8IP1, MAPKAPK3, MLC1, MOB3B, MT3, MYO3A, MYO7A, NCALD, NOTUM, NRXN1, P2RX5, PCP4L1, PDZRN4, PEA15, PID1, PKIA, PMP2, PSD2, PTN, PTPRZ1, PYCR1, RAP1GAP, SCG3, SEMA6A, SEZ6L, SHTN1, SIRAL2, SLC1A2, SLIT1, SLITRK2, ST8SIA2, TBX5, TMTC4, TNC, TOX, TP73, TRIL, TRIM9, TSPAN7, TTYH1, WNT7B, XAB2

Column: mmc4.xlsx-ST-RELA-variable-Unnamed_6
Caption: and merged them into nine metaprograms (Figures 2A, S1A, and S1B; Tables S2 and **S3**)  Table S3. PF-EPN and ST-EPN Signatures, Related to Figures 2 and 4
Genes (189): ABCB1, ACER3, ACHE, ACP3, ACP4, ADAM15, ADAP1, ADGRG2, ADSS2, AHR, ALDH3B1, ALX4, ANKRD53, ANXA11, ANXA6, ARHGAP10, ARHGAP29, ARHGEF17, ARHGEF40, ARPC1B, ASIC1, ATAD3C, ATF3, B4GALT7, BACE2, BAD, BCL11A, CALD1, CASR, CATSPERE, CD248, CD72, CD74, CGNL1, CH25H, CHST3, CLGN, CNN2, COL18A1, COL1A1, COL1A2, COL21A1, COL5A1, COL6A1, COL6A2, COL6A3, CRIP1, CTTN, CYB561D2, CYP11A1, CYP2W1, CYP4F12, DAB2, DALRD3, DAP, DCN, DEPP1, DLK1, DNAJC4, DOK4, ECEL1, EDN2, EFNA1, EGFL7, EML3, EMX2, EPHA2, EPOR, EPPK1, FAIM2, FBXO32, FERMT3, FKBP2, FOXC1, FTL, GALNT9, GCHFR, GMDS, GPSM1, GPT, GPX3, GRHL3, GRK5, GSDMD, GSTP1, HFE, HLA-DOA, HSPA1A, ISOC1, JCAD, KCTD12, KIF7, KRT75, KRT86, L1CAM, LHFPL6, LMOD1, LRRC17, LRRC61, LTBP1, LUM, MAMDC4, MAP4K2, METRNL, MFAP2, MGARP, MOXD1, MPPED2, MUC4, MXRA8, MYL9, NFATC4, NKD2, NR4A1, NT5DC2, NUDT22, OGN, PADI2, PCDHGA11, PCDHGC3, PCP4, PDE4B, PEX11A, PGAM2, PHYHD1, PITX1, PLSCR3, PNMA3, POLR2C, PPP1R14B, PRDX5, PSME1, PTP4A3, RAB11FIP2, RAB34, RASL12, RIPOR3, ROM1, RPS6KB2, RRAD, SCG5, SDK1, SERPING1, SERPINH1, SGK1, SH3BGRL3, SLA, SLC27A6, SMIM3, SMPD2, SNED1, SRPK3, SSTR2, ST3GAL5, ST8SIA3, STARD10, STIP1, SYNPO, TCEA3, TCIRG1, TEAD3, TFAP2C, TGFBI, TM4SF1, TM7SF2, TMCC3, TMEM134, TMEM179B, TMEM223, TMEM255A, TMEM51, TNFAIP2, TNFAIP8, TNFRSF18, TPM1, TRIP6, TRMT112, TRPT1, TSKU, TUBA1C, TWIST1, UCHL1, VASN, VCAM1, VSNL1, WDR74, WDR91, WNT11, ZFP36

Column: mmc4.xlsx-ST-Midline-Unnamed_6
Caption: and merged them into nine metaprograms (Figures 2A, S1A, and S1B; Tables S2 and **S3**)  Table S3. PF-EPN and ST-EPN Signatures, Related to Figures 2 and 4
Genes (107): ACSL1, ALDH1A1, APCDD1, AQP1, ARL4A, ATP1A2, ATP1B1, B3GLCT, BAIAP3, BHLHE40, BOC, C1R, C4A, C4B, C4B_2, CCDC80, CD55, CDH13, CDH23, CFI, CLEC19A, COL16A1, COL9A1, COLGALT2, COMMD3, CPAMD8, CPVL, CPXM1, CSRNP3, CST3, CTSH, CXADR, DHRS3, DOCK10, EBF1, FAM107A, FMO1, FREM1, GALNT10, GALNT15, GDPD2, GNAL, GORASP1, GSN, H2AC18, H2AC19, HIF3A, ID1, ID3, IFITM2, IFITM3, IGF1, IGFBP7, ITGB4, KRT18, KRT8, LGI1, LOXL3, LRRN3, MAP1LC3C, MECOM, MEIS1, MSX1, MYADM, NEBL, NNMT, NSG1, NTRK3, NWD1, OLFML1, OTX1, OTX2, PAX3, PCDHB5, PCSK1N, PEG3, PIEZO2, PIK3R1, PLAAT3, PPP1R1B, PRND, PTGDS, RELN, RIN2, RPL31, RYR3, S100A11, S100B, SDC2, SDK2, SEMA3B, SFRP2, SLC16A9, SLC22A17, SPON1, STRIP2, TAGLN, TIMP1, TIMP3, TMSB10, TNFRSF11B, TOB1, TPBG, TRPM3, WNT5A, ZIC1, ZIC4

Column: mmc4.xlsx-ST-YAP1-Unnamed_6
Caption: and merged them into nine metaprograms (Figures 2A, S1A, and S1B; Tables S2 and **S3**)  Table S3. PF-EPN and ST-EPN Signatures, Related to Figures 2 and 4
Genes (88): ABLIM1, ADAM33, AQP4, ARL4D, BCKDHB, BST2, CBS, CD47, CDC42EP1, CDO1, CITED2, COTL1, CRISPLD1, CRYAB, CXCL12, DLC1, DPP10, DPYSL2, ECM2, FABP7, FAM107A, FBLN2, FBLN5, FCGRT, FHOD3, FN1, FNDC1, FOXG1, GAS7, GATM, GFAP, GJA1, GNG12, HEATR5A, HLA-B, HLA-C, HOPX, HSPA2, HTRA1, ID4, IFI6, IFITM1, IGF1, IRS1, ITGB8, ITM2B, ITSN1, JAM2, LAPTM4B, LGALS3, LIMCH1, LIPG, LRATD2, LRRC2, LTBP4, LYPD1, MAL2, MKX, MMP2, NHSL1, NIBAN1, P3H2, PDK3, PDLIM3, PDLIM4, PI16, PLPP3, PRDX6, RAMP3, RCBTB2, RTN1, S1PR3, SDC3, SHROOM3, SLIT2, SNCA, SORBS1, SPARCL1, SPMIP6, SPTAN1, SSX2IP, SULF1, TGFB2, UBE2H, UGP2, WLS, WWC1, XAF1

Column: mmc3.xlsx-PF-EPN-Table_S2_Related_to_Figures_2_4_Metaprogram_genes
Caption: programs by NMF and merged them into nine metaprograms (Figures 2A, S1A, and S1B; **Tables S2**)  Table S2. Metaprogram Genes and Assignments, Related to Figures 2 and 4
Genes (30): ARRDC3, ATF3, BTG2, CCN1, CCN2, COL9A2, DDIT3, DUSP1, EGR1, EGR2, FOS, FOSB, GADD45B, ID2, IER2, JUN, JUNB, KLF10, KLF6, LAMP5, LGALS3, LGR5, MAFF, MDK, MFAP2, NFKBIZ, PPP1R15A, SERTAD1, SOCS3, ZFP36

Column: mmc3.xlsx-PF-EPN-Unnamed_1
Caption: programs by NMF and merged them into nine metaprograms (Figures 2A, S1A, and S1B; **Tables S2**)  Table S2. Metaprogram Genes and Assignments, Related to Figures 2 and 4
Genes (24): AGT, AQP1, BCAN, CRABP1, DBI, FABP5, FAM32A, FXYD6, GRIK1, H3-3A, HEPN1, HES6, ID1, IGF2, MOXD1, NCAN, NNAT, PCP4, PGAM2, RGS3, RPL21, SPHK1, SPON1, TAGLN3

Column: mmc3.xlsx-PF-EPN-Unnamed_2
Caption: programs by NMF and merged them into nine metaprograms (Figures 2A, S1A, and S1B; **Tables S2**)  Table S2. Metaprogram Genes and Assignments, Related to Figures 2 and 4
Genes (28): BEX1, CD24, CRABP1, CRMP1, DCX, ELAVL4, GAP43, GNG3, IGFBPL1, INA, JPT1, MLLT11, NEFL, NREP, PCBP4, RND3, RTN1, SCG3, SNAP25, SOX11, SOX4, STMN1, STMN2, STMN4, TAGLN3, TMSB15A, TMSB4X, TUBB3
